Paper: PMC4407272 (part 3 of 7)
Gene lists read by software from the paper's tables and supplementary files (Rummagene). Names were converted to human gene symbols, whatever the organism studied; row order is not kept.

Column: elife06857s002.xlsx-Hermes_shMITF_Up-List-Gene_name
Genes (518): A2M, ABCA4, ABCC3, ABCG1, ABHD17C, ABHD2, ACE2, ACOT4, ACTRT3, ADAMTS17, ADCY8, ADGRD1, ADGRL2, ADRA1B, ADRA2A, AFF2, AHR, AKR1B10, ALCAM, AMER2, AMIGO2, ANGPTL4, ANKRD52, ANKRD53, ANPEP, ANXA10, APBB1IP, APOBR, ARAP2, ARHGEF37, ARID5A, ARX, ASPA, ASPHD1, ATF3, ATG4D, ATP8B4, AXL, B3GALT4, B3GNT9, B4GALT4, BASP1, BCL3, BDNF, BEAN1, BEX1, BLOC1S1, BMF, BMP2, BTC, BTG1, C19orf38, C1QL3, C1QTNF1, C6orf52, C7, CABCOCO1, CAMK2N1, CATSPER1, CAVIN3, CBX6, CCDC122, CCDC125, CCDC13, CCDC170, CCDC3, CCDC68, CCND2, CCT6B, CD109, CD36, CDC42, CDH11, CDH19, CDH2, CDKN1B, CEACAM19, CEBPD, CEMIP, CFAP263, CFAP53, CHRM1, CHST8, CIB2, CIMAP1B, CLCF1, CLEC4A, CLIC6, CLTRN, CNR1, COL12A1, COL13A1, COL1A2, COL8A1, COL9A3, CPNE4, CREB3L1, CREB3L2, CRIP2, CSGALNACT1, CSRP2, CTNNA1, CXCL13, CXCL14, CYB561, CYP1B1, CYP24A1, DACT1, DAP, DBNDD1, DDA1, DDR1, DDX25, DDX43, DENND2A, DGAT2, DGKA, DHRS3, DIO2, DKK1, DLL1, DLX2, DLX3, DMRTA2, DMTN, DNAI4, DNALI1, DNM3, DOT1L, DPM3, DPYD, DRAP1, DTWD1, DTX3, DYDC2, DYNLRB1, DYNLT2B, DYNLT3, EBF4, ECE2, EFEMP1, EFNA1, EFNB2, EHD2, ENKD1, EPS8L2, ERBB3, ERRFI1, FAAH, FAM131C, FAM168B, FAM181B, FANK1, FBLIM1, FBXO36, FCMR, FGF11, FGF7, FGFR3, FHDC1, FLRT1, FLT1, FLT3LG, FN1, FNDC1, FOXC1, FOXC2, FOXD3, FOXF2, FOXL2, FOXO1, FOXP4, FOXQ1, FREM3, FSCN1, FST, FURIN, GABBR2, GAD1, GADD45B, GAL, GATA6, GBP2, GFPT2, GFRA1, GINS3, GIPC3, GJC2, GJD2, GLI2, GLI3, GLIPR1, GLIS1, GLIS2, GNG11, GNRH1, GPM6A, GPR176, GPX7, GREM1, GREM2, GRIA3, GRIK2, GRIN1, GSAP, GTF2IRD2, GTF2IRD2B, GULP1, GXYLT2, H1-10, HACL1, HAPLN2, HBEGF, HCN2, HDAC9, HEBP2, HIC1, HMG20B, HMX2, HMX3, HOXC12, HOXD9, HR, HS3ST3B1, HSD17B10, HSPB3, HSPB7, HTRA1, ID1, ID3, IFITM10, IFRD2, IGFBP5, IKZF2, IL11, IL24, IL6, INA, INHBA, INHBB, IQCJ-SCHIP1, IQCN, IRS2, IRS4, ITGA1, JPH1, JPH2, KANK4, KATNAL1, KCNF1, KCNMA1, KCNN4, KCNS3, KCTD11, KCTD8, KDM7A, KHDRBS3, KIF26B, KLF4, KLF5, KLF9, KLHDC3, KLHL4, KLK14, KRTAP7-1, L3HYPDH, LINGO2, LIPH, LIX1, LMO1, LMO2, LOXL3, LRATD2, LRRC43, LRRC73, LY6G5C, LYPD5, MAFB, MAMLD1, MAP1A, MAP3K7CL, MAP6, MAPK15, MAPRE3, MATN3, MCTP2, MED19, MEF2B, MEF2C, MEIS3, MFSD12, MMP16, MMP17, MMP25, MN1, MRC2, MRPS23, MTMR10, MXRA5, MYO1G, MYOF, MYOZ1, MYOZ2, MYPN, NAALADL2, NAMPT, NEBL, NEFM, NEGR1, NELFA, NFATC2, NFIL3, NFIX, NGF, NGFR, NKIRAS2, NKX3-1, NLRP10, NNMT, NOVA2, NOX4, NPAS3, NPBWR1, NPTX1, NQO1, NR0B1, NR1D1, NR1D2, NR1H2, NR2E1, NR4A2, NRCAM, NRP1, NSUN7, NTM, NTN4, NTNG2, OLFML2A, OSBPL10, OTUD7A, OXTR, PARD6B, PAX6, PCDH20, PCSK1, PDE1C, PDE3A, PDGFA, PDGFRA, PDGFRB, PDK4, PEDS1, PEX39, PHACTR1, PHACTR2, PHACTR3, PLA2G4A, PLAG1, PLAGL1, PLB1, PLCD3, PLEKHF1, PLPPR2, PMEPA1, POU4F1, PPP1R13L, PPP1R1C, PRDM13, PRELID3B, PRR16, PRRT1, PRSS27, PSPN, PTEN, PTGER2, PTGER3, PTGS2, PTHLH, PTPRN, PTPRO, PTPRZ1, PZP, RAB27B, RAI2, RASGEF1C, RASGRF2, RASSF1, RBKS, RBP7, REXO1, RFX1, RHOB, RSPO3, RTL8B, RUNX1T1, RUNX2, S100A10, S100A6, S1PR2, SAMD11, SAMD5, SCARA5, SECTM1, SEMA3C, SERP2, SERPINB1, SERPINB2, SERPINB6, SERTAD4, SETBP1, SF3A2, SIM2, SIX3, SIX6, SLC16A3, SLC1A4, SLC22A3, SLC22A5, SLC27A2, SLC2A9, SLC5A11, SLC7A11, SLCO5A1, SMAD7, SMOC1, SNX15, SORBS2, SOX17, SOX8, SPACA9, SPATA17, SPATA24, SPINT1, SPMAP2L, SPRY1, SSBP3, ST8SIA2, STAR, STARD13, STC1, STMN2, STON1, SV2C, SYNJ2, TAC1, TACR1, TBC1D17, TBC1D19, TBX4, TBXA2R, TCAP, TCEA2, TCERG1L, TEKTIP1, TFAP2C, TFPI, TFPI2, TFR2, TGFA, TGFBI, THBS1, TIGD7, TIPARP, TLE4, TLR2, TMED4, TMEM108, TMEM139, TMEM158, TMEM169, TMEM178B, TMEM200A, TMEM200C, TMEM74B, TMTC2, TNC, TNFRSF12A, TNFRSF21, TNK1, TNXB, TOX, TPGS1, TPM1, TRAF1, TRIM47, TRPM3, TRPM8, TSC22D3, TSPOAP1, TTC39C, TTR, TXNIP, TXNRD1, UBE2QL1, UFSP1, VEGFA, VEGFC, VEZF1, VGLL3, VGLL4, VSTM2L, WBP4, WNT5A, XYLT1, ZCWPW2, ZFP3, ZGLP1, ZIC4, ZKSCAN7, ZNF165, ZNF358, ZNF425, ZNF501, ZNF580, ZNF606, ZNF626, ZNF630, ZYX

Column: elife06857s002.xlsx-Hermes_BRG1-MITF_ComDown-List-Ensembl_gene_id
Genes (179): ABCA12, ACP3, ACSL5, ADAMTS2, AIM2, ALDH1B1, ANKRD46, ANKUB1, ANXA13, APOBEC2, APOE, APOLD1, ARHGAP31, ARHGDIB, ASAH1, ASRGL1, BCAN, BIRC7, BTK, C11orf96, C16orf95, C1S, C4orf54, C5orf22, CAMKK1, CD4, CDC42EP3, CEACAM1, CHRNA1, CKAP2L, CLN6, CNTNAP3, COL17A1, COL6A3, CPXM1, CSMD1, CTH, CTHRC1, DCT, DENND2D, DEPDC1B, DIPK1A, DISC1, DMXL2, DNASE2B, EFCC1, ENDOU, ENTHD1, EPHX1, ERC2, FAM151B, FAM174B, FBXO10, FCGR2A, FES, FNIP2, FRMD4B, FSTL1, FSTL4, GALNT3, GCNT3, GDF15, GDPD5, GHR, GIMAP5, GJB1, GPR146, GPR19, GPR65, GRB14, GRK3, GYG2, HJURP, HMMR, HOGA1, HPGD, HTR2B, HTR3B, IGFBP2, IGSF8, IL11RA, IL33, IP6K3, IQGAP3, ITGA7, ITGAX, ITK, KCNAB1, KCNJ13, KIAA1210, KIF21B, KIF4A, KRT23, KRT79, LDB3, LMTK1, LPAR6, LRRN4CL, LY96, MARCHF3, MBP, MCAM, METTL9, MNMIP1, MS4A7, NCALD, NINJ2, NYNRIN, OPRD1, P2RY1, PAEP, PCSK9, PIK3AP1, PKD1L1, PKLR, PLA1A, PLCE1, PLCL1, PLXNC1, PMP2, PNLIPRP3, PNPLA3, POLQ, PPEF1, PPP1R14C, PREX1, PRODH, PURB, RAB38, RASGRP3, RGS1, RTN4R, SCML1, SCUBE3, SEC14L5, SEMA3A, SEMA5A, SEMA6D, SERPINA1, SGCA, SLC16A10, SLC19A2, SLC19A3, SLC25A48, SLC45A2, SLC4A4, SLC5A4, SLC7A2, SLC7A7, SNAP25, SNTG1, SOX2, SP140, SPP1, SPTA1, SSX1, SSX5, STRADB, SULT1C2, TDRD15, TEX30, TG, TKTL1, TMC8, TMEM130, TMEM59L, TNFSF15, TNFSF4, TPPP, TRPM1, TSPAN10, TSPO2, TTC39A, TTPA, UNC5CL, USP51, VAV3, XG, ZNF703

Column: elife06857s002.xlsx-Hermes_BRG1-MITF_ComDown-List-Gene_name
Genes (178): ABCA12, ACP3, ACSL5, ADAMTS2, AIM2, ALDH1B1, ANKRD46, ANKUB1, ANXA13, APOBEC2, APOE, APOLD1, ARHGAP31, ARHGDIB, ASAH1, ASRGL1, BCAN, BIRC7, BTK, C11orf96, C16orf95, C1S, C5orf22, CAMKK1, CD4, CDC42EP3, CEACAM1, CHRNA1, CKAP2L, CLN6, CNTNAP3, COL17A1, COL6A3, CPXM1, CSMD1, CTH, CTHRC1, DCT, DENND2D, DEPDC1B, DIPK1A, DISC1, DMXL2, DNASE2B, EFCC1, ENDOU, ENTHD1, EPHX1, ERC2, FAM151B, FAM174B, FBXO10, FCGR2A, FES, FNIP2, FRMD4B, FSTL1, FSTL4, GALNT3, GCNT3, GDF15, GDPD5, GHR, GIMAP5, GJB1, GPR146, GPR19, GPR65, GRB14, GRK3, GYG2, HJURP, HMMR, HOGA1, HPGD, HTR2B, HTR3B, IGFBP2, IGSF8, IL11RA, IL33, IP6K3, IQGAP3, ITGA7, ITGAX, ITK, KCNAB1, KCNJ13, KIAA1210, KIF21B, KIF4A, KRT23, KRT79, LDB3, LMTK1, LPAR6, LRRN4CL, LY96, MARCHF3, MBP, MCAM, METTL9, MNMIP1, MS4A7, NCALD, NINJ2, NYNRIN, OPRD1, P2RY1, PAEP, PCSK9, PIK3AP1, PKD1L1, PKLR, PLA1A, PLCE1, PLCL1, PLXNC1, PMP2, PNLIPRP3, PNPLA3, POLQ, PPEF1, PPP1R14C, PREX1, PRODH, PURB, RAB38, RASGRP3, RGS1, RTN4R, SCML1, SCUBE3, SEC14L5, SEMA3A, SEMA5A, SEMA6D, SERPINA1, SGCA, SLC16A10, SLC19A2, SLC19A3, SLC25A48, SLC45A2, SLC4A4, SLC5A4, SLC7A2, SLC7A7, SNAP25, SNTG1, SOX2, SP140, SPP1, SPTA1, SSX1, SSX5, STRADB, SULT1C2, TEX30, TG, TKTL1, TMC8, TMEM130, TMEM59L, TNFSF15, TNFSF4, TPPP, TRPM1, TSPAN10, TSPO2, TTC39A, TTPA, UNC5CL, USP51, VAV3, XG, XKR5, ZNF703

Column: elife06857s002.xlsx-Hermes_BRG1-MITF_ComUp-List-Ensembl_gene_id
Genes (209): ABHD2, ADCY8, ADGRD1, ADGRL2, AKR1B10, ANGPTL4, ANKRD52, ANPEP, APBB1IP, ASPA, ATG4D, ATP8B4, B4GALT4, BCL3, BDNF, BTG1, C19orf38, CABCOCO1, CAVIN3, CBX6, CCDC122, CCDC170, CCDC68, CCN3, CD109, CDH11, CEBPD, CFAP99, CIMAP1B, CNR1, COL1A2, COL8A1, CPNE4, CREB3L2, CSRP2, CXCL14, CYP1B1, DBNDD1, DDA1, DDR1, DDX25, DGAT2, DHRS3, DKK1, DLX2, DMTN, DNAI4, DPM3, DTX3, DYNLRB1, DYNLT2B, EBF4, ECE2, EFEMP1, EFNA1, EHD2, EPS8L2, FAM131C, FAM181B, FBXO36, FGF7, FGFR3, FLRT1, FNDC1, FOXL2, FOXO1, FOXP4, FOXQ1, FSCN1, FST, FURIN, GABBR2, GAD1, GBP2, GINS3, GJD2, GLI3, GLIS1, GREM1, GRIA3, GRIN1, GSAP, GXYLT2, HCN2, HIC1, HOXC12, HS3ST3B1, HSD17B10, HSPB3, HSPB7, ID1, ID3, IKZF2, IL6, INA, INHBA, INHBB, IQCN, JPH1, KATNAL1, KCNF1, KCNMA1, KCNN4, KDM7A, KLF9, KLHDC3, KLK14, LINGO2, LRATD2, LRRC43, LYPD5, MAP1A, MAP3K7CL, MAP6, MAPRE3, MED19, MMP25, MRC2, MYO1G, MYPN, NEBL, NEFM, NEGR1, NGFR, NKIRAS2, NKX3-1, NNMT, NOVA2, NPAS3, NPTX1, NR4A2, NRCAM, NTM, NTN4, NTNG2, OLFML2A, PCSK1, PDGFRA, PEX39, PIERCE2, PLAGL1, PLB1, PLCD3, PMEPA1, POU4F1, PRDM13, PRRT1, PSPN, PTGER3, PTGS2, PTHLH, PTPRN, PTPRO, PTPRZ1, RAB27B, RAI2, RASGEF1C, RBKS, RBP7, RUNX1T1, SAMD11, SAMD5, SCARA5, SECTM1, SEMA3C, SERTAD4, SETBP1, SLC16A3, SLC22A3, SLC22A5, SLC27A2, SLC7A11, SLCO5A1, SMOC1, SNX15, SORBS2, SOX17, SPACA9, SPATA17, SPINT1, STC1, STMN2, SV2C, TACR1, TCAP, TCERG1L, TFAP2C, TGFBI, THBS1, TLR2, TMED4, TMEM108, TMEM158, TMEM178B, TMEM200A, TMEM200C, TMEM74B, TNFRSF12A, TOX, TPM1, TRAF1, UBE2QL1, VEGFC, VSTM2L, ZKSCAN7, ZNF501, ZNF606, ZNF630, ZYX

Column: elife06857s002.xlsx-Hermes_BRG1-MITF_ComUp-List-Gene_name
Genes (209): ABHD2, ADCY8, ADGRD1, ADGRL2, AKR1B10, ANGPTL4, ANKRD52, ANPEP, APBB1IP, ASPA, ATG4D, ATP8B4, B4GALT4, BCL3, BDNF, BTG1, C19orf38, CABCOCO1, CAVIN3, CBX6, CCDC122, CCDC170, CCDC68, CD109, CDH11, CEBPD, CIMAP1B, CNR1, COL1A2, COL8A1, CPNE4, CREB3L2, CSRP2, CXCL14, CYP1B1, DBNDD1, DDA1, DDR1, DDX25, DGAT2, DHRS3, DKK1, DLX2, DMTN, DNAI4, DPM3, DTX3, DYNLRB1, DYNLT2B, EBF4, ECE2, EFEMP1, EFNA1, EHD2, EPS8L2, FAM131C, FAM181B, FBXO36, FGF7, FGFR3, FLRT1, FNDC1, FOXL2, FOXO1, FOXP4, FOXQ1, FSCN1, FST, FURIN, GABBR2, GAD1, GBP2, GINS3, GJD2, GLI3, GLIS1, GREM1, GRIA3, GRIN1, GSAP, GXYLT2, HCN2, HIC1, HOXC12, HS3ST3B1, HSD17B10, HSPB3, HSPB7, ID1, ID3, IKZF2, IL6, INA, INHBA, INHBB, IQCN, JPH1, KATNAL1, KCNF1, KCNMA1, KCNN4, KDM7A, KLF9, KLHDC3, KLK14, KRTAP7-1, LINGO2, LRATD2, LRRC43, LYPD5, MAP1A, MAP3K7CL, MAP6, MAPRE3, MED19, MMP25, MRC2, MYO1G, MYPN, NEBL, NEFM, NEGR1, NGFR, NKIRAS2, NKX3-1, NNMT, NOVA2, NPAS3, NPTX1, NR4A2, NRCAM, NTM, NTN4, NTNG2, OLFML2A, PCDH20, PCSK1, PDGFRA, PEX39, PLAGL1, PLB1, PLCD3, PMEPA1, POU4F1, PRDM13, PRRT1, PSPN, PTGER3, PTGS2, PTHLH, PTPRN, PTPRO, PTPRZ1, RAB27B, RAI2, RASGEF1C, RBKS, RBP7, RUNX1T1, SAMD11, SAMD5, SCARA5, SECTM1, SEMA3C, SERTAD4, SETBP1, SLC16A3, SLC22A3, SLC22A5, SLC27A2, SLC7A11, SLCO5A1, SMOC1, SNX15, SORBS2, SOX17, SPACA9, SPATA17, SPINT1, STC1, STMN2, SV2C, TACR1, TCAP, TCERG1L, TFAP2C, TGFBI, THBS1, TLR2, TMED4, TMEM108, TMEM158, TMEM178B, TMEM200A, TMEM200C, TMEM74B, TNFRSF12A, TOX, TPM1, TRAF1, TXNIP, UBE2QL1, VEGFC, VSTM2L, ZKSCAN7, ZNF501, ZNF606, ZNF630, ZYX

Column: elife06857s003.xlsx-BRG1-10kb-bound_Down-List-Ensembl_gene_id
Caption: of a set of ZNF TFs that appear to be co-ordinately regulated by BRG1 (**Supplementary file 3**)  Excel spread sheet of genes with associated BRG1 occupancy (either ±10 kb, or ±30 kb with respect to TSS) and regulated in shBRG1 along with the appropriate gene ontology as described in Figure S5E.DOI: http://dx.doi.org/10.7554/eLife.06857.021
Genes (1338): A2M, AACS, ABCA4, ABCA7, ABCA8, ABCA9, ABCB8, ABCB9, ABLIM3, ACAA2, ACACB, ACBD4, ACLY, ACO1, ACOX3, ACP5, ACSF2, ACSL3, ACSL6, ACTN3, ACTR1B, ACTR3, ACTR6, ADAM12, ADAM23, ADAM9, ADAMTS14, ADAMTS17, ADAMTS8, ADAT1, ADCK5, ADCY2, ADD3, ADGRA2, ADGRB3, ADGRG1, ADGRG6, ADSS2, AEBP1, AFAP1L1, AFAP1L2, AFF3, AFG3L2, AGA, AGAP1, AGL, AGPS, AGRN, AGXT2, AHCYL1, AHCYL2, AK7, AKAP11, AKAP12, ALDH2, ALDH7A1, ALG14, AMACR, AMHR2, ANGEL1, ANK2, ANKRD28, ANKRD44, ANKRD6, ANKRD9, ANO9, ANXA2, ANXA6, APC, APCDD1, APOD, APOLD1, APOO, APP, APPBP2, AQP2, AQP4, AQP5, AQP6, ARAP1, ARF3, ARHGAP25, ARHGAP31, ARHGAP35, ARHGAP4, ARHGAP42, ARHGEF10L, ARHGEF17, ARHGEF25, ARID1B, ARMC12, ARMC9, ARMH4, ARPC1B, ARPC3, ARRB1, ARRDC2, ARSA, ARSI, ASAH1, ASAP2, ASAP3, ASB9, ASIP, ASPH, ASPM, ATE1, ATF6, ATG16L2, ATG4C, ATM, ATP1A1, ATP1B1, ATP1B2, ATP2B4, ATP4A, ATP6AP1, ATP6V0A1, ATP6V0A4, ATP6V0B, ATP6V1E1, ATP6V1G1, ATP6V1H, ATP8B2, ATP8B3, ATRNL1, AVPR2, AZIN2, B3GLCT, B3GNT7, B4GALT5, B9D1, BAAT, BAMBI, BBS2, BBS5, BBS9, BCAS3, BCDIN3D, BCKDK, BCL2, BCL2A1, BCOR, BDH1, BEST1, BHLHE41, BIN3, BIRC7, BLK, BLTP1, BLTP3A, BMP2K, BMPR2, BNIP2, BNIP3L, BPHL, BRCA1, BSG, BTBD8, BTD, C12orf76, C16orf95, C19orf53, C1QTNF1, C1QTNF3, C1orf21, C20orf144, C2orf72, C3orf18, C5orf22, CA14, CABLES1, CACNA1D, CACNA1G, CACNB3, CACYBP, CALML6, CALR, CAMKK1, CAP2, CAPG, CAPN3, CARD14, CARD8, CAT, CBLN1, CBX4, CBX8, CC2D2B, CCDC136, CCDC146, CCDC15, CCDC171, CCDC184, CCDC24, CCDC28B, CCDC88A, CCDC91, CCNA2, CCNB1, CCNB2, CCP110, CCT7, CD109, CD244, CD248, CD47, CD58, CD59, CD96, CDC16, CDC20, CDC25B, CDC42BPA, CDC45, CDH3, CDH5, CDK5R2, CDK5RAP2, CDKN2D, CDON, CDS2, CEACAM1, CENPB, CENPF, CENPU, CEP131, CEP170, CEP97, CERCAM, CERS4, CERS6, CES5A, CFAP20DC, CFAP61, CFAP97, CFDP1, CHAC1, CHAMP1, CHD3, CHD4, CHD5, CHI3L2, CHID1, CHL1, CHMP3, CHST11, CHST9, CHSY1, CIRBP, CISD2, CISH, CIT, CKMT2, CLASP2, CLEC2D, CLN6, CLOCK, CLYBL, CNP, CNTLN, COL11A2, COL15A1, COL19A1, COL6A1, COMT, COPS6, COPS8, COQ2, CORO1C, CORO2B, CORO6, COX18, CPEB1, CPEB2, CPEB3, CPPED1, CPQ, CPS1, CPT1A, CPT2, CPXM1, CRB1, CREB3L4, CRELD1, CREM, CROCC, CRTAP, CRYGC, CRYL1, CST2, CST3, CTBP2, CTLA4, CTSB, CTSF, CTSL, CTSV, CTSZ, CUL4B, CXXC5, CYB5R1, CYFIP2, CYP27A1, D2HGDH, DAAM2, DAB2, DAPL1, DBI, DBP, DCDC1, DCPS, DCT, DCXR, DDB2, DDI2, DDOST, DDX42, DDX60L, DENND2D, DENND4C, DEPDC1, DFFA, DGKE, DGLUCY, DHPS, DHX32, DIAPH3, DIP2C, DIPK1A, DIPK1B, DIPK1C, DLAT, DLGAP1, DLGAP5, DMKN, DNA2, DNAAF19, DNAAF9, DNAJC10, DNAJC13, DNAJC28, DNAJC4, DNAJC7, DNASE2, DNER, DNM3, DOCK7, DOK1, DOLK, DPEP2, DSC2, DSCC1, DSP, DTNB, DUSP22, DUT, DYNC1H1, DYNC2I2, E2F2, E2F7, EBF1, ECHS1, ECM1, EDNRB, EEA1, EEIG1, EEIG2, EFEMP2, EGF, EGR2, EGR3, EHBP1, EIF2AK1, EIF3A, EIF4E3, EIF4EBP2, EIF4G3, EN2, ENDOD1, ENDOG, ENO2, EPB41L1, EPB41L5, EPG5, EPHA4, EPS8, EPS8L3, ERBB3, ERC1, ERMP1, ERVFRD-1, ESRRG, ESYT1, ETS1, ETV1, EXO1, EXOC2, EXOC7, EXTL1, FABP7, FAF1, FAIM2, FAM117B, FAM124B, FAM151B, FAM161A, FAM163A, FAM167B, FAM174B, FAM180B, FAM20B, FAM234B, FANCE, FASTKD2, FBLN2, FBXL14, FBXO32, FCGR2A, FCHO1, FCHSD1, FCRLA, FDFT1, FEM1B, FEN1, FGFBP2, FGFRL1, FGGY, FIBP, FIGLA, FIS1, FKBP2, FKBP5, FKBP9, FLACC1, FLRT2, FMNL2, FMOD, FN3K, FN3KRP, FNBP1L, FNDC5, FRAT1, FRMD4B, FSAF1, FSTL1, FYB1, FZD6, FZD9, G6PC3, GAB3, GABRG3, GABRR2, GAGE1, GAK, GALE, GALNT2, GALNT3, GALT, GAS7, GBA1, GCC2, GDF11, GEM, GFM1, GGA2, GHR, GJB1, GJC3, GLB1, GLMP, GNAZ, GNG10, GNG5, GNG7, GNPTAB, GNPTG, GNS, GOLGA4, GOLGA8B, GPAM, GPAT4, GPCPD1, GPI, GPM6B, GPNMB, GPR137B, GPR143, GPR146, GPR19, GPR4, GPSM1, GRID2IP, GRK3, GRK5, GSN, GSTA3, GSTM4, GSTM5, GSTO1, GTF3C6, GUCY1A2, GXYLT1, GYG2, GYPC, GYS1, H1-2, H2BC4, HABP4, HACD1, HACD3, HADHA, HAGH, HAO2, HAUS1, HAUS5, HBS1L, HCFC2, HDAC4, HEATR5A, HERC1, HES6, HEXD, HEXIM1, HIF3A, HINT3, HIPK2, HJURP, HK1, HLA-B, HLA-G, HMCN1, HMGB1, HMGCL, HMGCR, HOGA1, HP1BP3, HPCAL1, HPD, HPGD, HPS3, HRC, HSD17B14, HSD3B2, HSF4, HSPA12A, HSPB2, HSPB7, HTR2B, HTRA2, HYLS1, HYOU1, IDH1, IDI1, IFI16, IFI6, IFIT1, IFIT5, IFITM2, IFNAR1, IFT57, IFT70A, IFT70B, IFT81, IFT88, IGF2BP3, IGFBP2, IGSF8, IL11RA, IL17D, IL1RAP, INCENP, INPP5F, IQUB, IREB2, IRF2BP1, IRF4, ITGA7, ITGA9, ITM2B, ITPKB, IVNS1ABP, JAG1, JAK1, JAK3, KANK1, KCNAB2, KCNC4, KCNH5, KCNIP3, KCNJ10, KCNJ13, KCNQ5, KCNU1, KCTD3, KIF11, KIF13B, KIF14, KIF18A, KIF20B, KIF21B, KIF22, KIF23, KIF2A, KIF3B, KIF3C, KLF15, KLHL26, KLHL38, KLHL41, KLHL6, KLHL7, KNL1, KPNA5, KRABD3, KREMEN2, KRT79, KYAT3, KYNU, LAMB1, LAMC1, LAMTOR2, LAPTM5, LARGE1, LCA5, LCN1, LCN12, LCP2, LDB1, LDLR, LGALS1, LIAT1, LIG1, LIMCH1, LIMS1, LIMS2, LIPT2, LITAF, LMF1, LMLN, LMNTD2, LONP2, LPAR6, LPIN1, LRP8, LRRC73, LRRFIP1, LRRN4CL, LSAMP, LTBP1, LUC7L2, LURAP1, LUZP1, LYST, LZTS1, MAD2L1BP, MAFB, MAML3, MAMSTR, MAN1A2, MANF, MAP3K12, MAP3K4, MAPK10, MAPK3, MASP1, MAST1, MBOAT1, MBP, MBTD1, MC1R, MCAM, MCCC1, MCF2L, MCHR1, MCOLN1, MCTP1, MCTS1, MDGA1, MDH1, ME1, MEAK7, MEGF8, MEGF9, MEI1, MEIS2, MEIS3, MELTF, MERTK, MESD, MET, METTL9, MFAP3L, MGAT5B, MGLL, MICAL1, MICAL2, MICALL2, MICOS10, MICU1, MICU3, MIS18BP1, MITF, MLANA, MLH3, MLPH, MME, MMP16, MNMIP1, MOCOS, MPND, MPP1, MPRIP, MPZ, MRPL28, MRPL35, MRPL44, MRPS28, MRPS7, MS4A15, MSI1, MSRB1, MSRB2, MTA3, MTDH, MTHFD1, MTMR1, MTMR6, MTSS2, MTX1, MXRA7, MYBPHL, MYEF2, MYH10, MYLK4, MYO16, MYO18A, MYO1B, MYO1D, MYO1E, MYRF, NAGLU, NAGS, NARF, NARS2, NAT16, NAT8, NAV1, NAV2, NCALD, NCAM2, NCAPH, NCCRP1, NDUFB11, NDUFV3, NEK2, NEMP2, NES, NEUROG2, NFATC4, NFIA, NFIB, NHERF2, NHSL1, NHSL3, NIN, NIPSNAP1, NIPSNAP2, NLGN1, NNT, NOTUM, NOX4, NPC2, NPHP4, NR1D2, NR4A3, NRG2, NRG3, NRM, NRN1, NRP2, NRROS, NRXN2, NSMCE2, NT5DC1, NT5M, NTN1, NTN5, NUCKS1, NUCLEOLIN, NUDT9, NXPE3, OAF, OASL, OBSCN, OCA2, OCEL1, OGDH, OLIG1, OMG, ONECUT1, OPLAH, OPN5, OR7A5, OR7C1, ORAI3, OSBPL1A, OSBPL9, OSCP1, OSGEPL1, OSTM1, P2RX4, P2RX7, P3H3, PACSIN2, PANK4, PAPSS1, PAQR4, PAQR8, PARP1, PARP10, PARVA, PARVB, PAXX, PBK, PBRM1, PBXIP1, PCBP1, PCCA, PCCB, PCDHGC5, PCIF1, PCP2, PCSK4, PCSK6, PCSK9, PCTP, PCYOX1L, PCYT2, PDE2A, PDE4B, PDE4D, PDE4DIP, PDE6D, PDF, PDIA6, PDIK1L, PEPD, PERM1, PEX11B, PEX12, PGF, PGM1, PGP, PHF10, PHF14, PHF7, PHGDH, PHOSPHO1, PHTF1, PHTF2, PI15, PI4K2A, PICALM, PIF1, PIGK, PIGZ, PIK3CA, PIK3CB, PIK3R3, PIP4K2A, PIP5K1A, PIR, PKLR, PKN2, PKNOX1, PLA2G6, PLAAT4, PLBD2, PLCD1, PLCG1, PLD4, PLEC, PLEKHA4, PLEKHA5, PLEKHA6, PLEKHG1, PLEKHG5, PLEKHH1, PLEKHH3, PLEKHO1, PLEKHO2, PLK4, PLOD2, PLSCR1, PLTP, PLXNB1, PLXNB3, PLXNC1, PMM1, PNKP, PNPLA3, PODN, POLQ, POPDC3, POU3F2, PPARD, PPARGC1A, PPFIA1, PPFIBP2, PPIB, PPP1CA, PPP1R12A, PPP1R1B, PPP1R3B, PPP1R3F, PPY, PRAF2, PRCD, PRDX3, PRELP, PRF1, PRIM1, PRKACB, PRKAR2B, PRKCB, PRKCE, PRODH, PROS1, PRPF40B, PRPSAP1, PRRT2, PRXL2A, PRXL2B, PSAP, PSD2, PSEN2, PSIP1, PSRC1, PTPMT1, PTPN1, PTPN11, PTPRU, PTTG1IP, PURA, PURB, PWWP3A, PXK, PYGL, PYROXD2, QTMAN, RAB11FIP3, RAB17, RAB27A, RAB32, RAB5B, RAB6B, RAB7A, RABGAP1L, RAD51B, RAD54L, RAET1G, RALB, RAP2A, RAPGEF1, RASA2, RASGRP2, RASSF2, RBBP7, RBL1, RBL2, RBM44, RCBTB2, RCN2, RDH11, RETREG2, REV3L, RFC1, RGS12, RGS17, RGS20, RHEBL1, RHOQ, RIMS3, RIPK4, RMDN2, RMI2, RNASE1, RNASEK, RNASEL, RNF13, RNF130, RNF144A, RNF223, ROBO1, ROBO2, ROGDI, ROPN1B, RPL10A, RPL3, RPS6KA2, RPS6KA5, RPS6KC1, RRBP1, RRP36, RTF1, RTKN, RTN4R, RTTN, RUBCNL, RXYLT1, S100A13, S100A16, S100B, S1PR4, SACM1L, SACS, SAPCD2, SARM1, SASH1, SCAF8, SCAMP1, SCARB1, SCCPDH, SCD, SCD5, SCG2, SCRN2, SDCBP, SDHB, SEC14L1, SELENBP1, SELPLG, SEMA4C, SEMA6A, SEMA6D, SERPINE2, SERPINE3, SESTD1, SEZ6, SFI1, SFTPC, SGCD, SGK3, SH2D1B, SH2D3C, SH2D6, SH3TC1, SHC3, SHCBP1, SHFL, SHROOM1, SHROOM4, SHTN1, SIAE, SIGLEC1, SIGLEC9, SIL1, SIPA1, SIPA1L2, SIRPA, SLAIN1, SLAMF1, SLAMF8, SLC12A5, SLC12A9, SLC16A10, SLC16A7, SLC18B1, SLC19A2, SLC1A4, SLC23A2, SLC25A1, SLC25A13, SLC25A35, SLC26A1, SLC26A11, SLC26A2, SLC27A1, SLC29A2, SLC2A13, SLC2A4, SLC31A1, SLC33A2, SLC35E4, SLC37A2, SLC38A6, SLC39A11, SLC39A6, SLC43A3, SLC45A2, SLC49A4, SLC5A4, SLC67A1, SLC6A15, SLC7A2, SLCO5A1, SLTM, SMARCAL1, SMC2, SMDT1, SMIM14, SMPD2, SMPDL3B, SNAI2, SNTA1, SNUPN, SNX21, SNX6, SOAT1, SOD3, SORT1, SOX10, SOX6, SPARC, SPATA13, SPATA20, SPATC1, SPCS1, SPIRE1, SPMIP4, SPON2, SPOP, SPP1, SPPL2A, SPSB1, SPTAN1, SPTBN1, SRBD1, SREBF1, SSPN, SSR4, ST3GAL1, ST3GAL4, ST3GAL5, ST6GAL1, ST6GALNAC1, ST6GALNAC2, ST6GALNAC3, ST8SIA1, STAM, STARD10, STARD13, STARD5, STAT1, STAT5A, STAT5B, STKLD1, STON1, STOX1, STT3B, STUB1, STUM, STX7, STXBP1, STXBP5, SUCLG2, SULT1C2, SUMF1, SUPT16H, SYAP1, SYT11, SYT17, SYT5, SYTL2, TACC1, TAF1B, TAMALIN, TANC1, TAP1, TBC1D14, TBC1D2, TBC1D5, TBCD, TBCEL, TBCK, TCFL5, TCN1, TDRD7, TECPR2, TECR, TEF, TENT5C, TET1, TEX30, TF, TGFB2, TGFBR2, TGFBR3, THEMIS2, THPO, TIMP3, TKT, TLCD4, TLE1, TLE2, TLE6, TLK1, TM4SF1, TMC1, TMCC2, TMED10, TMEFF1, TMEM101, TMEM107, TMEM117, TMEM135, TMEM170B, TMEM181, TMEM204, TMEM245, TMEM268, TMEM52, TMEM63C, TMEM86A, TMEM8B, TMEM97, TMT1A, TMX1, TMX4, TNFAIP3, TNFRSF14, TNFRSF19, TNFRSF1B, TNK2, TNS2, TOB1, TOP1, TOP1MT, TOP2A, TOP2B, TP53INP2, TPGS1, TPM2, TPP1, TPPP, TRAPPC13, TRIB2, TRIM24, TRIM32, TRIM62, TRIM63, TRIM66, TRIO, TRIP6, TRMT9B, TRPM1, TRPM3, TRPT1, TRPV2, TRUB2, TSNAXIP1, TSPAN10, TSPAN3, TSPAN6, TSPAN7, TTC16, TTC3, TTC39B, TTC8, TTLL1, TTYH2, TUBB2A, TUBB4A, TYMS, TYR, TYRO3, UACA, UBA2, UBB, UBE2U, UBE2V2, UBR2, UBR4, UEVLD, UQCRC2, USP1, USP13, USP32, USP48, USP6NL, UXS1, VAPA, VAT1, VAV3, VEPH1, VGF, VGLL4, VLDLR, VPS11, VPS13A, VPS13C, VPS26C, VPS41, VPS54, VWA1, WAS, WASF1, WASHC5, WDR91, WIPF1, WIPI1, WNT5A, XRCC1, XRCC5, XXYLT1, XYLT1, YBX2, YWHAH, YWHAQ, ZAP70, ZBTB22, ZC3H12C, ZCCHC24, ZCCHC9, ZCRB1, ZDBF2, ZDHHC13, ZDHHC4, ZFP36L1, ZFPM1, ZFYVE16, ZFYVE28, ZHX2, ZMIZ1, ZMYM3, ZNF106, ZNF318, ZNF366, ZNF438, ZNF48, ZNF518B, ZNF618, ZNF629, ZNF648, ZNF704, ZNF749, ZNF837
